Paper: PMC12883087
Source: Rummagene, which extracts columns of genes from supplementary tables. Genes are given as human symbols even where the study used another organism, and not in the table's order.

Column: btag037.nxml-Table_3-Gene
Genes (7): BIRC5, CXCL17, CXCR3, CXCR4, GPX3, GRAMD1A, IDH1
